Paper: PMC6902570
Gene lists read by software from the paper's tables and supplementary files (Rummagene). Names were converted to human gene symbols, whatever the organism studied; row order is not kept.

Column: 13041_2019_Article_528.nxml--Gene_name
Caption: transporters, and most of them demonstrate an age-dependent alteration in the brain [50–52]. Table **1**  Summary of brain zinc transporters and their alterations in the progression of ADSLC30A1SLC30A3SLC30A4SLC30A5SLC30A6SLC30A7SLC30A10SLC39A1SLC39A3SLC39A4SLC39A6SLC39A9SLC29A13
Genes (12): SLC30A7, SLC30A5, SLC30A3, SLC39A9, SLC39A6, SLC30A6, SLC30A4, SLC39A4, SLC39A3, SLC30A1, SLC30A10, SLC39A1
